Paper: PMC9718398 (part 7 of 9)
Gene lists read by software from the paper's tables and supplementary files (Rummagene). Names were converted to human gene symbols, whatever the organism studied; row order is not kept.

Column: pgen.1010495.s014.xlsx-XRCC2_BioID_HU-PreyGene
Genes (1965): AAAS, AARS1, AASDHPPT, AASS, ABCB10, ABCB7, ABCD3, ABCE1, ABCF1, ABL2, ACAA2, ACACA, ACACB, ACADSB, ACAT1, ACIN1, ACLY, ACO2, ACOT7, ACOT8, ACOT9, ACSF2, ACSL3, ACSL4, ACTN4, ACTR1A, ADAR, ADD1, ADD3, ADGRE5, ADNP, ADPRS, ADRM1, AFDN, AFF4, AFG2A, AFG2B, AFG3L2, AGFG1, AGK, AGPAT1, AGPS, AHCTF1, AHCY, AHCYL2, AHNAK, AHSA1, AIMP1, AIMP2, AK1, AK2, AK6, AKAP1, AKAP8L, AKT1, ALDH18A1, ALDH4A1, ALDH7A1, ALDOA, ALDOC, ALG12, ALG8, ALYREF, ANAPC1, ANAPC4, ANAPC5, ANGEL2, ANKHD1-EIF4EBP3, ANKRD17, ANKRD26, ANKRD31, ANLN, ANP32E, ANXA1, ANXA11, ANXA2, ANXA5, ANXA6, AP1B1, AP1G1, AP1M1, AP2A1, AP2A2, AP2M1, AP3B1, AP3D1, AP3M1, AP3S1, APEX1, API5, APOOL, APRT, AQR, ARAF, ARCN1, ARF1, ARF4, ARF5, ARF6, ARG1, ARHGDIA, ARHGEF2, ARID1A, ARID2, ARID3A, ARID3B, ARL1, ARL6IP4, ARL6IP5, ARL8A, ARL8B, ARMC6, ARPIN-AP3S2, ASNS, ASS1, ATAD1, ATAD2, ATAD2B, ATAD3A, ATAD3B, ATAD3C, ATAD5, ATAT1, ATF3, ATG9A, ATIC, ATP1A1, ATP1A3, ATP1B3, ATP2A2, ATP2A3, ATP2B1, ATP2B4, ATP5F1C, ATP5MF-PTCD1, ATP5MG, ATP5PB, ATP5PD, ATP5PO, ATP6V1A, ATP6V1H, ATRX, ATXN10, ATXN2, AURKAIP1, AURKB, AUTS2, BAG2, BAHCC1, BANF1, BAP1, BASP1, BAZ1A, BAZ1B, BAZ2A, BBX, BCAP31, BCAS2, BCCIP, BCKDK, BCL11A, BCL11B, BCLAF1, BCOR, BCORL1, BEND3, BEX3, BLM, BLVRA, BLVRB, BMS1, BOD1L1, BOP1, BPTF, BRCA2, BRD2, BRD4, BRIX1, BRMS1L, BRPF1, BSG, BTF3, BUB3, BUD31, BYSL, C11orf58, C17orf75, C19orf47, C1QBP, C1orf35, C6, C6orf120, CACTIN, CACYBP, CAD, CALML5, CALR, CALU, CAMK2B, CAMK2D, CAND1, CAND2, CANX, CAP1, CAPN1, CARS2, CASP14, CASZ1, CAT, CBX1, CBX2, CBX3, CBX5, CC2D1A, CCAR1, CCAR2, CCDC124, CCDC47, CCDC51, CCDC71, CCDC86, CCNK, CCNL2, CCNT1, CCP110, CCT2, CCT3, CCT4, CCT5, CCT6A, CCT7, CCT8, CDC23, CDC37, CDC42, CDC5L, CDC7, CDC73, CDCA2, CDCA8, CDIPT, CDK1, CDK11A, CDK12, CDK13, CDK2, CDK4, CDK5, CDK9, CDS2, CDSN, CDYL, CEBPZ, CENPC, CENPV, CEP170, CEPT1, CETN2, CFAP20, CHAF1A, CHAF1B, CHAMP1, CHCHD2, CHD1, CHD3, CHD4, CHD5, CHD7, CHD8, CHERP, CHGB, CHLSN, CHMP4B, CHMP7, CHORDC1, CHTF18, CHTOP, CIC, CIRBP, CIZ1, CKAP2, CKAP4, CKAP5, CKB, CLCC1, CLIC1, CLIC4, CLINT1, CLK3, CLK4, CLN6, CLN8, CLPB, CLPP, CLPTM1L, CMAS, CMPK1, CMTR1, CNIH4, CNN3, CNOT1, CNOT11, COASY, COIL, COL6A5, COLGALT1, COPA, COPB1, COPB2, COPE, COPG1, COPG2, COPS2, COPS3, COPS4, COPS5, COPS8, COPZ1, COQ8A, COQ8B, CORO1B, CORO7-PAM16, COTL1, COX17, COX5A, COXFA4, CPA4, CPNE1, CPSF1, CPSF2, CPSF6, CPSF7, CPVL, CRK, CRKL, CRNKL1, CS, CSDE1, CSE1L, CSK, CSNK1A1L, CSNK1E, CSNK2A1, CSNK2A2, CSNK2B, CSRP2, CSTF2, CSTF2T, CSTF3, CSTPP1, CTBP1, CTBP2, CTCF, CTNNB1, CTPS1, CTPS2, CTTN, CUL1, CUL2, CUL3, CUL4B, CUL5, CUX1, CWC15, CWC22, CYB5R3, CYCS, CYFIP1, CYFIP2, DAD1, DARS2, DAZAP1, DBNL, DCAF12, DCAKD, DCP1A, DCPH1, DCTN1, DCXR, DDOST, DDX1, DDX10, DDX18, DDX19B, DDX20, DDX21, DDX23, DDX24, DDX27, DDX39A, DDX39B, DDX3X, DDX42, DDX46, DDX47, DDX50, DDX52, DDX54, DDX56, DDX6, DEK, DENND6A, DERL1, DERL2, DHCR7, DHFR, DHRS7B, DHX29, DHX30, DHX33, DHX37, DHX38, DHX40, DHX8, DIAPH1, DIDO1, DIMT1, DIS3, DKC1, DLAT, DLD, DLL4, DLST, DNAJA3, DNAJC10, DNAJC11, DNAJC2, DNAJC7, DNM1L, DNM2, DNM3, DNMT1, DNMT3A, DNTTIP2, DOCK11, DOCK7, DOLPP1, DOP1B, DOT1L, DPM1, DPY30, DPYSL2, DR1, DRG1, DRG2, DROSHA, DSC1, DSC3, DSG1, DSP, DSTN, DTD1, DTL, DTNA, DUT, DVL2, DVL3, DYM, DYNC1H1, DYNC1I2, DYNC1LI1, DYNC1LI2, DYNC2H1, DYNLL1, DYNLL2, DYNLRB1, DYNLT1, E2F6, EBNA1BP2, EBP, ECH1, ECM1, ECPAS, EDC3, EDC4, EED, EEF1A2, EEF2, EFL1, EFTUD2, EHD4, EHMT1, EHMT2, EIF2AK2, EIF2B3, EIF2S2, EIF2S3, EIF3A, EIF3B, EIF3C, EIF3D, EIF3E, EIF3F, EIF3G, EIF3I, EIF3L, EIF3M, EIF4A1, EIF4A2, EIF4A3, EIF4G1, EIF4G2, EIF4H, EIF5, EIF5A, EIF5B, EIF6, ELAC2, ELAVL1, ELF2, ELMOD2, ELOA, ELOC, ELOVL2, ELP1, ELP4, ELP5, ELP6, EMC1, EMC3, EMD, EMG1, EMSY, ENAH, ENO1, ENO2, ENTR1, EP400, EPB41, EPB41L2, EPB41L3, EPHA2, EPPK1, EPRS1, ERCC4, ERF, ERH, ERLIN1, ERLIN2, ERO1A, ESF1, ESRRA, ESS2, ESYT1, ESYT2, ETF1, ETFA, EWSR1, EXOC4, EXOSC10, EXOSC2, EXOSC6, EZR, FABP5, FAF2, FAM120A, FAM169A, FANCD2, FANCI, FARSA, FARSB, FASN, FASTKD4, FAU, FBL, FBRS, FBRSL1, FBXO7, FBXW11, FDPS, FDXR, FEN1, FH, FHL1, FIP1L1, FKBP3, FKBP4, FKBP8, FLAD1, FLII, FLNB, FLOT1, FLOT2, FOXC1, FOXK2, FOXP1, FRYL, FSCN1, FSIP2, FTSJ3, FUBP1, FUBP3, FUS, FXR1, FXR2, G3BP1, G6PD, GABPA, GAK, GALK1, GANAB, GAPDH, GART, GATAD2A, GATAD2B, GATD3, GBF1, GCDH, GCLM, GCN1, GDI1, GDI2, GEMIN4, GEMIN5, GFM2, GFPT1, GGCT, GGH, GIGYF2, GIT2, GK, GLMN, GLO1, GLRX, GLS, GLUD1, GLYR1, GMPS, GNA11, GNAI2, GNAI3, GNAS, GNB4, GNL2, GNL3, GNPAT, GPATCH1, GPATCH8, GPI, GPS2, GPX1, GRPEL1, GRSF1, GSE1, GSK3A, GSK3B, GSPT1, GTF2A1, GTF2E2, GTF2F1, GTF2F2, GTF2I, GTF3C1, GTF3C2, GTF3C3, GTF3C4, GTF3C5, GTPBP1, GTPBP4, GTSE1, H1-0, H1-3, H2AC1, H2AC19, H2AC6, H2AX, H2AZ1, H2BC13, H2BC26, H3-3A, H3C7, H4C11, HACD3, HACL2, HADH, HADHA, HADHB, HARS1, HAT1, HAX1, HBS1L, HCFC1, HDAC1, HDAC2, HDGFL2, HDHD5, HDLBP, HEATR1, HELLS, HELZ, HEXA, HEXIM1, HIGD1A, HINT1, HIP1R, HIVEP1, HK1, HLCS, HM13, HMGA1, HMGA2, HMGB1, HMGB2, HMGN1, HMGN2, HMGXB4, HNRNPA1L2, HNRNPCL3, HNRNPDL, HNRNPF, HNRNPH3, HNRNPLL, HNRNPUL1, HNRNPUL2, HP1BP3, HPF1, HSD17B10, HSD17B12, HSD17B4, HSDL1, HSDL2, HSP90B1, HSPA14, HSPA2, HSPA4, HSPA4L, HSPB1, HSPE1, HSPH1, HTATSF1, HTT, HUWE1, HYOU1, IARS1, IARS2, ICE2, IDE, IDH2, IDH3B, IGF2BP2, IGF2BP3, IK, ILK, IMMT, IMPA2, INA, INCENP, INF2, INTS1, INTS2, INTS3, INTS4, IPO11, IPO4, IPO5, IPO7, IPO9, IQGAP1, IQGAP2, IQGAP3, IRF2BP1, IRS4, ISOC2, ISY1, ITPR2, ITPR3, IVD, JMJD1C, JPT2, JUN, JUP, KAT7, KCMF1, KCTD12, KDM1A, KDM1B, KDM2B, KDM3B, KDM5C, KHDRBS1, KHSRP, KIF16B, KIF18B, KIF1A, KIF20B, KIF22, KIF23, KIF2A, KIF2C, KIF3A, KIF3B, KIF4A, KIF5B, KIFBP, KIFC1, KMT2A, KMT2B, KMT2D, KNOP1, KPLCE, KPNA1, KPNA2, KPNA3, KPNA4, KPNA6, KPNB1, KPRP, KRI1, KTI12, KTN1, L3MBTL3, LAGE3, LAMA2, LAMB3, LAMC1, LARP1, LARP7, LARS1, LARS2, LAS1L, LBR, LCE1D, LCLAT1, LDHA, LDHB, LENG8, LEO1, LGALS7B, LIG1, LIG3, LIMA1, LIN54, LLPH, LMAN1, LMNA, LMNB1, LMNB2, LONP1, LPCAT1, LRBA, LRIF1, LRP2, LRPPRC, LRRC1, LRRC40, LRRC41, LRRC59, LRWD1, LSM12, LSM4, LTA4H, LTN1, LUC7L2, LUC7L3, LYAR, LYPLA2, LYZ, MACF1, MACROH2A1, MACROH2A2, MAD2L1, MAD2L2, MAGED2, MAGI1, MAGOH, MAGT1, MAIP1, MAP1B, MAP2K1, MAP2K2, MAP2K3, MAP4, MAP4K4, MAPRE2, MARCKS, MARCKSL1, MARK2, MARK3, MASTL, MATR3, MAZ, MBD2, MBD3, MBOAT7, MCCC1, MCCC2, MCM2, MCM3, MCM3AP, MCM4, MCM5, MCM6, MCM7, MCMBP, MCU, MDC1, MDH2, MDN1, MECP2, MED1, MED24, MEPCE, METAP2, MFAP1, MFN2, MGA, MICOS13, MIDEAS, MKI67, MKRN2, MLEC, MLF2, MLH1, MLLT6, MMS19, MNX1, MOGS, MON2, MORC3, MORC4, MOV10, MPC2, MPDU1, MPHOSPH8, MPV17, MRE11, MRI1, MRPL12, MRPL13, MRPL16, MRPL19, MRPL21, MRPL22, MRPL23, MRPL24, MRPL37, MRPL41, MRPL44, MRPL45, MRPL47, MRPL48, MRPS14, MRPS2, MRPS22, MRPS27, MRPS35, MRPS5, MRTFB, MRTO4, MSANTD2, MSH2, MSH3, MSH6, MSI1, MSL3, MSMO1, MSN, MT-ATP6, MT-CO2, MT-CO3, MT-ND1, MT-ND4, MTA1, MTA2, MTCH1, MTCH2, MTDH, MTF2, MTHFD1, MTHFD1L, MTOR, MTPAP, MTPN, MTREX, MTX1, MYBBP1A, MYBL2, MYEF2, MYO19, MYO1B, MYO1D, MYO5A, MYO6, NAA10, NAA15, NAA25, NACA, NACC1, NAMPT, NAP1L1, NAP1L4, NARS1, NASP, NAT10, NBEAL1, NBN, NCAPD2, NCAPG, NCAPG2, NCAPH, NCBP1, NCBP3, NCCRP1, NCKAP1, NCLN, NCOA1, NCOA5, NCOA6, NCOR1, NDRG1, NDUFA10, NDUFA13, NDUFA5, NDUFA9, NDUFS1, NDUFS3, NDUFS8, NEDD4L, NEDD8, NEFL, NEK9, NELFB, NELFE, NF1, NFIA, NFIC, NFRKB, NIPBL, NIPSNAP1, NKAP, NKRF, NLE1, NMD3, NME1-NME2, NMT1, NNT, NOC2L, NOC3L, NOC4L, NOL10, NOL11, NOL6, NOL8, NOL9, NOLC1, NOM1, NOMO2, NOP14, NOP2, NOP56, NOP58, NOVA2, NPEPPS, NPM3, NR2C2, NR2F2, NR3C1, NSD1, NSD2, NSD3, NSDHL, NSF, NSFL1C, NSMCE4A, NSRP1, NSUN2, NT5C2, NT5DC2, NTMT1, NUCKS1, NUDC, NUDCD3, NUDT19, NUDT21, NUMA1, NUP107, NUP133, NUP153, NUP155, NUP160, NUP188, NUP205, NUP210, NUP214, NUP50, NUP62, NUP85, NUP93, NUP98, NUSAP1, NVL, NXF1, NXN, OAT, OCRL, OGA, OGDH, OGDHL, OGFR, OGT, OLA1, OPA1, ORC2, ORC3, ORC5, OSBPL8, OSGEP, OTUB1, OXSR1, P4HA1, P4HB, PA2G4, PABPN1, PAF1, PAFAH1B2, PAK4, PALD1, PANK4, PAPOLA, PAPSS1, PAPSS2, PARK7, PARN, PARP2, PAXBP1, PBRM1, PC, PCBP1, PCBP2, PCCA, PCCB, PCGF5, PCID2, PCM1, PCMT1, PCNA, PCNP, PDCD11, PDCD5, PDCD6, PDCD6IP, PDIA3, PDIA4, PDIA6, PDK3, PDLIM1, PDS5A, PDS5B, PDXDC1, PDXP, PEF1, PELO, PES1, PFAS, PFDN2, PFKL, PFKM, PFKP, PFN1, PFN2, PGAM1, PGAM5, PGD, PGK1, PGM3, PGRMC1, PHAX, PHB1, PHB2, PHC3, PHF10, PHF14, PHF2, PHF21A, PHF3, PHF6, PHF8, PHGDH, PHIP, PHRF1, PI4KA, PIAS1, PIGK, PIGS, PIGT, PIGU, PIN1, PIN4, PINK1, PIP4K2C, PITX2, PKM, PKN2, PKP1, PKP2, PLCE1, PLEC, PLRG1, PLS1, PMPCA, PMPCB, PNISR, PNKP, PNN, PNO1, PNP, POF1B, POGLUT3, POGZ, POLA2, POLD1, POLDIP3, POLR2A, POLR2B, POLR2C, POLR2E, POLR2H, POLR3A, POLR3E, POLRMT, POMGNT2, POP4, PPA1, PPAN-P2RY11, PPIA, PPIB, PPIH, PPIL1, PPIL2, PPIL4, PPIP5K1, PPM1F, PPM1G, PPP1CA, PPP1CC, PPP1R10, PPP1R2, PPP1R7, PPP2CA, PPP2R1A, PPP2R2A, PPP2R2B, PPP4C, PPP4R3A, PQBP1, PRCC, PRCP, PRDX2, PRDX3, PRDX6, PREX1, PRH1, PRKAA1, PRKAB1, PRKACA, PRKAG1, PRKCA, PRKCD, PRKCSH, PRKDC, PRMT1, PRP4K, PRPF19, PRPF3, PRPF38A, PRPF38B, PRPF4, PRPF40A, PRPF6, PRPS2, PRR12, PRRC2A, PSIP1, PSMA1, PSMA2, PSMA3, PSMA6, PSMA7, PSMB1, PSMB5, PSMC1, PSMC2, PSMC3, PSMC4, PSMC5, PSMC6, PSMD1, PSMD11, PSMD12, PSMD13, PSMD14, PSMD2, PSMD3, PSMD4, PSMD6, PSMD7, PSMD8, PSPC1, PTBP1, PTBP2, PTBP3, PTCD3, PTER, PTGES3, PTGR3, PTMA, PTMS, PTPN11, PTPN23, PTPN9, PTRH2, PUF60, PUM3, PURA, PURB, PUS7, PWP2, PYCR2, PYCR3, PYGB, PYGL, PYM1, RAB10, RAB11B, RAB14, RAB18, RAB1A, RAB1B, RAB21, RAB2A, RAB2B, RAB35, RAB3D, RAB3GAP2, RAB40A, RAB5A, RAB5B, RAB5C, RAB6A, RAB7A, RAB8A, RAB9A, RABL3, RABL6, RACGAP1, RACK1, RAD21, RAD50, RAD51B, RAD51C, RAD51D, RAE1, RAI1, RALGAPB, RALY, RAN, RANBP1, RANBP2, RANBP3, RANGAP1, RAP1B, RARS1, RASA1, RAVER1, RB1, RBBP4, RBBP5, RBBP6, RBBP7, RBFOX2, RBM11, RBM12B, RBM14, RBM15, RBM17, RBM20, RBM22, RBM25, RBM26, RBM27, RBM28, RBM33, RBM34, RBM39, RBM42, RBMX, RBMX2, RCC1, RCC2, RCOR3, RDH11, RDH14, RECQL, RER1, REXO4, RFC1, RFC2, RFC3, RFC5, RFK, RFTN1, RFX1, RFX5, RGPD3, RHEB, RHOA, RHOG, RHOT2, RIF1, RING1, RINT1, RIOX2, RMDN3, RNF169, RNF2, RNF213, RNPEP, RNPS1, RO60, RPA1, RPA2, RPA3, RPAP1, RPF2, RPL14, RPL18A, RPL22, RPL24, RPL26, RPL27A, RPL28, RPL29, RPL32, RPL34, RPL35, RPL35A, RPL36A, RPL36AL, RPL37, RPL37A, RPL7L1, RPN1, RPN2, RPP30, RPRD1B, RPRD2, RPS10, RPS10-NUDT3, RPS12, RPS13, RPS15, RPS17, RPS21, RPS23, RPS24, RPS27, RPS27A, RPS27L, RPS29, RPS5, RPS6KA2, RPS6KA3, RPS7, RPSA, RPTOR, RRAS2, RRBP1, RREB1, RRM1, RRP1, RRP12, RRP1B, RRP8, RRP9, RRS1, RSF1, RSL1D1, RSRC2, RSU1, RTCA, RTCB, RTF1, RTN4, RTRAF, RUVBL1, S100A11, S100A8, SACS, SAE1, SAFB, SALL1, SALL2, SAMHD1, SAP130, SAP18, SAP30BP, SAR1A, SARM1, SARS2, SART1, SART3, SATB1, SBSN, SCAF1, SCAF11, SCAF4, SCCPDH, SCD5, SCFD1, SCML2, SCRIB, SCUBE1, SDR39U1, SEC11A, SEC16A, SEC22B, SEC23A, SEC23B, SEC23IP, SEC24A, SEC24B, SEC24C, SEC61A1, SEC61A2, SEC61B, SEMA3G, SEMA4F, SENP3, SEPTIN2, SEPTIN7, SERBP1, SERPINB12, SERPINB3, SERPINH1, SET, SETD1A, SETD2, SF1, SF3A1, SF3A2, SF3A3, SF3B2, SF3B4, SF3B5, SF3B6, SFSWAP, SFXN1, SFXN4, SGTA, SHMT2, SHROOM3, SIN3A, SIN3B, SKIC2, SKIC3, SKIC8, SLC16A1, SLC19A1, SLC1A5, SLC25A1, SLC25A10, SLC25A11, SLC25A13, SLC25A17, SLC25A19, SLC25A22, SLC25A3, SLC25A4, SLC27A2, SLC27A3, SLC33A1, SLC37A4, SLC7A5, SLK, SLTM, SLU7, SLX4, SMARCA1, SMARCA2, SMARCA4, SMARCA5, SMARCB1, SMARCC1, SMARCC2, SMARCD2, SMARCE1, SMC1A, SMC2, SMC3, SMC4, SMCHD1, SMN2, SMNDC1, SMU1, SNAPC4, SND1, SNRNP200, SNRNP40, SNRPA, SNRPA1, SNRPB2, SNRPC, SNRPD2, SNRPF, SNRPG, SNTB2, SNU13, SNW1, SNX2, SOAT1, SON, SOX6, SP3, SPCS3, SPEN, SPNS1, SPR, SPTLC2, SREK1, SRM, SRP14, SRP19, SRP68, SRP72, SRP9, SRPK1, SRPK2, SRPRA, SRPRB, SRRM1, SRRM2, SRRT, SRSF1, SRSF10, SRSF11, SRSF2, SRSF3, SRSF4, SRSF6, SRSF7, SRSF9, SSB, SSR1, SSR3, SSR4, SSRP1, ST13, STAG2, STAT1, STAT3, STAU1, STEEP1, STIP1, STK11IP, STMN1, STOML2, STRAP, STRBP, STRIP1, STT3A, STT3B, STXBP2, SUB1, SUCLA2, SUCLG1, SUCLG2, SUDS3, SUGP1, SUGP2, SULT1A1, SUMO1, SUMO2, SUN1, SUPT16H, SUPT3H, SUPT5H, SUPT6H, SUPT7L, SURF4, SURF6, SUZ12, SVIL, SYMPK, TAB2, TAF1, TAF15, TAF6L, TAF9B, TAGLN2, TALDO1, TAP1, TAP2, TARBP1, TARDBP, TASOR, TASOR2, TBC1D9B, TBCA, TBCB, TBCD, TBCE, TBL2, TBL3, TCERG1, TCF20, TCOF1, TCP1, TECR, TELO2, TENT2, TEX10, TFAM, TFAP2A, TFIP11, TFRC, TGM1, TGM3, THADA, THEM6, THOC2, THOC3, TIGAR, TIMM23, TIMM44, TIMM50, TIPRL, TK1, TKT, TLE3, TLN1, TM9SF3, TMCO1, TMED10, TMED2, TMED5, TMED7-TICAM2, TMED9, TMEM205, TMEM209, TMEM263, TMEM33, TMEM41B, TMEM97, TMPO, TMT1A, TMTC3, TNPO1, TNPO3, TOE1, TOMM22, TOMM40, TONSL, TOP1, TOP2A, TOP2B, TOR1A, TOR1AIP1, TOX4, TP53, TP53BP1, TP53BP2, TP53RK, TPI1, TPM3, TPP1, TPR, TPT1, TPX2, TRA2A, TRA2B, TRAP1, TRIM24, TRIM25, TRIM33, TRIO, TRIP12, TRIP13, TRIR, TRMT1, TRMT10C, TRMT1L, TRMT5, TRPS1, TRRAP, TSHZ3, TSLIG3B, TSNAX, TSR1, TTI1, TTLL12, TUBG1, TUBGCP2, TUBGCP3, TUBGCP4, TUFM, TWF1, TXNDC5, TXNL1, TYMS, U2AF1, U2AF2, U2SURP, UBA1, UBA2, UBE2E2, UBE2N, UBE3C, UBLCP1, UBN2, UBR4, UBR5, UBTF, UBXN6, UBXN7, UCHL1, UCK2, UFL1, UGGT1, UGGT2, UHRF1, UNC45A, UPF1, UQCR10, UQCRC1, UQCRC2, URB1, USO1, USP11, USP14, USP24, USP34, USP36, USP48, USP5, USP7, USP9X, UTP14A, UTP15, UTP18, UTP20, UTP3, UTP4, VAC14, VARS1, VBP1, VCL, VCP, VCPIP1, VDAC1, VDAC2, VDAC3, VIRMA, VMP1, VPS18, VPS26A, VPS26B, VPS29, VPS35, VPS36, VPS51, VPS52, VRK1, VWA8, WAPL, WARS1, WASHC4, WASL, WBP11, WDHD1, WDR18, WDR3, WDR33, WDR36, WDR43, WDR5, WDR70, WDR75, WDR82, WIZ, WNK1, WRN, WRNIP1, XAB2, XDH, XIAP, XPO1, XPO5, XPO6, XPO7, XPOT, XRCC1, XRN2, YARS1, YARS2, YBX1, YBX3, YEATS2, YES1, YIF1B, YIPF5, YLPM1, YTHDC1, YTHDC2, YTHDF1, YTHDF2, YTHDF3, YWHAB, YWHAE, YWHAG, YWHAQ, YWHAZ, YY1, ZBTB21, ZBTB33, ZBTB4, ZBTB9, ZC3H11A, ZC3H14, ZC3H18, ZC3H4, ZC3HAV1, ZC3HC1, ZCCHC8, ZDBF2, ZEB2, ZFHX3, ZFHX4, ZFR, ZHX3, ZKSCAN4, ZMPSTE24, ZMYM1, ZMYM2, ZMYM4, ZMYND8, ZNF106, ZNF148, ZNF207, ZNF280C, ZNF281, ZNF292, ZNF318, ZNF326, ZNF362, ZNF384, ZNF451, ZNF486, ZNF507, ZNF512, ZNF512B, ZNF516, ZNF518A, ZNF536, ZNF592, ZNF598, ZNF609, ZNF622, ZNF629, ZNF638, ZNF687, ZNF711, ZNF875, ZNFX1, ZRANB2, ZSWIM8

Column: pgen.1010495.s014.xlsx-XRCC3_BioID_HU-PreyGene
Genes (1972): AAAS, AARS1, AARS2, AASDHPPT, AASS, ABCA12, ABCB10, ABCB7, ABCD3, ABCE1, ABCF1, ABCF2, ABCF3, ABHD14B, ABI1, ABR, ACACA, ACACB, ACAD9, ACADSB, ACAP2, ACAT1, ACBD3, ACIN1, ACLY, ACO2, ACOT2, ACOT7, ACOT9, ACP1, ACSL3, ACSL4, ACTN4, ACTR1A, ADAM18, ADAM7, ADAR, ADD1, ADD3, ADNP, ADPRS, ADRM1, ADSL, ADSS2, AFDN, AFF4, AFG2B, AFG3L2, AGFG1, AGK, AGPAT1, AGPS, AGTRAP, AHCTF1, AHCYL2, AHNAK, AHSA1, AIFM1, AIMP1, AIMP2, AIP, AK1, AK2, AK3, AK6, AKAP1, AKAP8L, AKR1A1, ALDH18A1, ALDH4A1, ALDH7A1, ALDH9A1, ALDOA, ALG5, ALYREF, AMER1, ANAPC1, ANAPC4, ANAPC5, ANAPC7, ANKFY1, ANKHD1-EIF4EBP3, ANKZF1, ANLN, ANO6, ANP32E, ANXA11, ANXA2, ANXA4, ANXA5, ANXA6, ANXA7, AP1B1, AP1G1, AP1M1, AP1S1, AP2A1, AP2A2, AP2B1, AP2M1, AP2S1, AP3B1, AP3D1, AP3M1, AP3S1, APEX1, API5, APPL1, APRT, AQR, ARAF, ARCN1, ARF1, ARF4, ARF5, ARFGAP1, ARHGAP1, ARHGDIA, ARHGEF2, ARID1A, ARID3B, ARIH1, ARIH2, ARL1, ARL6IP4, ARL6IP5, ARMC6, ARPIN-AP3S2, ASCC3, ASNS, ASPH, ASS1, ATAD1, ATAD3A, ATAD5, ATF7, ATG7, ATG9A, ATIC, ATP1A1, ATP1B3, ATP2A2, ATP2A3, ATP2B1, ATP5F1C, ATP5MF-PTCD1, ATP5MG, ATP5MK, ATP5PB, ATP5PO, ATP6V0A1, ATP6V1B2, ATP6V1H, ATRX, ATXN10, ATXN2, ATXN2L, AURKB, AUTS2, BABAM1, BAG2, BAZ1A, BAZ1B, BAZ2A, BBX, BCCIP, BCKDHA, BCL11A, BCLAF1, BCOR, BEX3, BIRC6, BLM, BLVRA, BLVRB, BMS1, BOD1L1, BOP1, BPTF, BRCA1, BRCA2, BRD2, BRD4, BRIX1, BROX, BTAF1, BTF3, BUB3, BUD31, BYSL, BZW1, C11orf58, C17orf75, C1QBP, C1orf35, C1orf52, C6orf120, C9orf78, C9orf85, CA2, CACTIN, CACYBP, CAD, CALD1, CALR, CAMK2B, CAMK2D, CAND1, CAND2, CANX, CAP1, CARM1, CARS1, CAT, CBS, CBX1, CBX3, CBX5, CC2D1A, CCAR1, CCAR2, CCDC191, CCDC25, CCDC43, CCDC47, CCNK, CCNT1, CCT2, CCT3, CCT4, CCT5, CCT6A, CCT7, CCT8, CD2AP, CDC23, CDC27, CDC37, CDC42, CDC5L, CDC73, CDCA2, CDIPT, CDK1, CDK11A, CDK12, CDK13, CDK2, CDK5, CDKN2AIP, CDS2, CEBPZ, CELF1, CENPC, CENPV, CEP170, CEP41, CFAP20, CFAP298, CFDP1, CFL2, CHAF1A, CHAF1B, CHAMP1, CHD1, CHD3, CHD4, CHD5, CHD8, CHERP, CHMP2B, CHMP4B, CHORDC1, CIC, CIP2A, CIZ1, CKAP2, CKAP4, CKAP5, CKB, CKMT1B, CLIC1, CLIC4, CLINT1, CLK3, CLPB, CLPP, CLPTM1, CLPTM1L, CLPX, CLUH, CMAS, CMPK1, CMTR1, CNDP2, CNIH4, CNN3, CNOT1, CNOT10, CNOT11, CNOT3, COASY, COG6, COIL, COL6A5, COLGALT1, COPA, COPB1, COPB2, COPE, COPG1, COPG2, COPS2, COPS3, COPS4, COPS5, COPS6, COPS8, COPZ1, COQ8A, COQ8B, CORO1B, CORO7, COX15, COX17, COX5A, CPNE1, CPNE3, CPSF1, CPSF2, CPSF6, CPSF7, CPVL, CRK, CRKL, CRYZ, CS, CSDE1, CSE1L, CSK, CSNK1E, CSNK2A1, CSNK2A2, CSRP2, CSTB, CSTF2, CSTF3, CSTPP1, CTBP2, CTCF, CTNNB1, CTPS1, CTSB, CTTN, CUEDC2, CUL1, CUL2, CUL3, CUL4B, CUL5, CUX1, CUX2, CWC15, CWC22, CWF19L1, CXCR4, CYFIP1, CYP20A1, DACH1, DAD1, DARS2, DBNL, DCLK1, DCPH1, DCTN1, DCXR, DDB1, DDOST, DDX1, DDX10, DDX18, DDX19A, DDX19B, DDX20, DDX21, DDX23, DDX24, DDX27, DDX39A, DDX39B, DDX3X, DDX42, DDX46, DDX47, DDX50, DDX52, DDX54, DDX55, DDX56, DDX6, DERL2, DHCR7, DHFR, DHX16, DHX29, DHX30, DHX36, DHX38, DHX40, DIABLO, DIAPH1, DIDO1, DIS3, DKC1, DLAT, DLD, DLL4, DLST, DNAAF10, DNAAF5, DNAJA1, DNAJA2, DNAJA3, DNAJB1, DNAJB11, DNAJB6, DNAJC10, DNAJC11, DNAJC2, DNAJC21, DNAJC7, DNAJC8, DNM1L, DNM2, DNMBP, DNMT1, DNTTIP2, DOCK4, DOCK7, DPM1, DPY30, DPYSL2, DPYSL3, DPYSL5, DRG1, DRG2, DROSHA, DSC1, DSC3, DSG1, DSP, DTNA, DTYMK, DUT, DVL2, DVL3, DYNC1H1, DYNC1I2, DYNC1LI1, DYNC1LI2, DYNLL1, DYNLT1, E2F6, EARS2, EBP, ECH1, ECI2, ECPAS, EDC3, EDC4, EEF1A2, EEF1E1, EEF2, EFHD1, EFHD2, EFL1, EFTUD2, EGLN1, EHD4, EIF1AY, EIF2A, EIF2AK2, EIF2B1, EIF2B2, EIF2B3, EIF2B4, EIF2S2, EIF2S3, EIF3A, EIF3B, EIF3C, EIF3D, EIF3E, EIF3F, EIF3G, EIF3I, EIF3L, EIF3M, EIF4A1, EIF4A2, EIF4A3, EIF4E, EIF4E2, EIF4G1, EIF4G2, EIF4H, EIF5, EIF5A, EIF5B, ELAVL1, ELL, ELMOD2, ELOA, ELOB, ELOC, ELOVL2, ELP1, ELP3, EMC1, EMC3, EMD, EML4, EMSY, ENO1, ENOPH1, EPB41, EPB41L2, EPB41L3, EPHA2, EPPK1, EPRS1, EPS15, EPS15L1, EPS8, ERBIN, ERICH2, ERLIN1, ERLIN2, ESF1, ESS2, ESYT1, ESYT2, ETF1, ETFA, ETFB, EXD2, EXOC1, EXOC2, EXOC4, EXOSC1, EXOSC10, EXOSC6, EXOSC8, EXOSC9, EYA3, EZR, FAF1, FAF2, FAM50A, FAM91A1, FANCD2, FANCI, FAR1, FARP1, FARSA, FARSB, FASN, FASTKD2, FASTKD4, FAU, FBL, FBN3, FBRS, FBXO7, FDFT1, FDPS, FDXR, FEN1, FERMT2, FH, FHL1, FIP1L1, FKBP4, FKBP5, FKBP8, FLAD1, FLII, FLNB, FLOT1, FLOT2, FLYWCH2, FMR1, FNBP4, FOXK2, FSCN1, FTSJ3, FUBP1, FUBP3, FUS, FXR1, FXR2, G3BP1, G3BP2, G6PD, GABPA, GAK, GALK1, GALNT2, GANAB, GAPDH, GAPVD1, GART, GATAD2A, GATAD2B, GATB, GBF1, GCLM, GCN1, GDI1, GDI2, GEMIN4, GEMIN5, GET4, GFM1, GFM2, GFPT1, GIGYF2, GIPC1, GK, GLRX3, GLS, GLUD1, GLYR1, GMPPA, GMPS, GNA11, GNAI2, GNAI3, GNAQ, GNAS, GNB4, GNL1, GNL2, GNL3, GOLPH3, GORASP2, GPALPP1, GPATCH1, GPHRA, GPI, GPKOW, GPR180, GPS1, GRPEL1, GRSF1, GRWD1, GSE1, GSK3A, GSPT1, GSTK1, GTF2E2, GTF2F1, GTF2F2, GTF2I, GTF3C1, GTF3C3, GTF3C4, GTF3C5, GTPBP1, GTPBP4, GYS1, H2AC1, H2AC19, H2AC6, H2AZ1, H2BC14, H2BC26, H2BC5, H3-3A, H3C13, H3C7, H4C11, HACD3, HACL2, HADH, HADHA, HADHB, HAT1, HAUS5, HAX1, HBS1L, HCFC1, HDAC1, HDAC2, HDAC6, HDDC2, HDGF, HDGFL2, HDHD5, HDLBP, HEATR1, HEATR3, HEATR6, HECTD3, HELLS, HEXIM1, HIGD1A, HIP1R, HIVEP1, HK1, HLCS, HM13, HMGA1, HMGB1, HMGXB4, HNRNPDL, HNRNPF, HNRNPH3, HNRNPLL, HNRNPUL1, HNRNPUL2, HP1BP3, HSD17B10, HSD17B12, HSD17B4, HSDL2, HSP90B1, HSPA14, HSPA2, HSPA4, HSPA4L, HSPB1, HSPH1, HTATSF1, HTT, HUWE1, HYOU1, IARS1, IDH2, IDH3B, IDH3G, IDI1, IFRD1, IFRD2, IGBP1, IGF2BP2, IGF2BP3, IGSF8, IK, ILKAP, IMMT, IMPA2, IMPDH2, INA, INF2, INPP5F, INPPL1, INTS3, IPO11, IPO4, IPO5, IPO7, IPO8, IPO9, IQGAP1, IQGAP2, IRAK1, IRS4, ISOC2, ITCH, ITPA, ITPR3, JMJD1C, JPT1, JPT2, JUP, KAT7, KATNA1, KATNB1, KBTBD6, KDELR1, KDM1A, KDM3B, KHDRBS1, KHSRP, KIF1A, KIF20B, KIF22, KIF23, KIF2A, KIF2C, KIF4A, KIF5B, KIFBP, KIFC1, KMT2B, KNL1, KNOP1, KPLCE, KPNA1, KPNA2, KPNA3, KPNA4, KPNA6, KPNB1, KRI1, KRTAP26-1, KRTCAP2, KTI12, L1TD1, LAGE3, LAMA2, LAMC1, LARP1, LARP4, LARP7, LARS1, LARS2, LAS1L, LBR, LCLAT1, LDHA, LDHB, LEMD3, LENG8, LEO1, LIG1, LIG3, LIMA1, LMAN1, LMAN2, LMF2, LMNA, LMNB1, LMNB2, LONP1, LPCAT1, LRBA, LRPPRC, LRRC40, LRRC41, LRRC47, LRWD1, LSM12, LTA4H, LUC7L2, LUC7L3, LUZP1, LYAR, LYPLA2, LYZ, MACF1, MACROD1, MACROH2A1, MACROH2A2, MAD2L1, MAGED2, MAGI1, MAGOH, MAGT1, MAIP1, MAK16, MAP1B, MAP1S, MAP2K1, MAP2K2, MAP2K3, MAP4, MAP4K4, MAPK1, MAPK14, MAPK3, MAPKAPK3, MAPRE1, MAPRE2, MARK3, MASTL, MATR3, MBD3, MBOAT7, MCAT, MCCC1, MCCC2, MCM2, MCM3, MCM4, MCM5, MCM6, MCM7, MCMBP, MDC1, MDH2, MDN1, MED1, MEPCE, MFAP1, MGA, MKI67, MKRN2, MLH1, MLLT11, MMP16, MMS19, MOB1A, MON2, MORC2, MORC3, MOV10, MPC2, MPHOSPH10, MPI, MPV17, MRE11, MRI1, MRM3, MRPL13, MRPL14, MRPL22, MRPL28, MRPL3, MRPL37, MRPL39, MRPL45, MRPL48, MRPS11, MRPS2, MRPS22, MRPS27, MRPS34, MRPS35, MRPS5, MRTFB, MRTO4, MSANTD2, MSH2, MSH3, MSH6, MSI1, MSN, MT-CO2, MT-CO3, MTA1, MTA2, MTCH1, MTCH2, MTHFD1, MTHFD1L, MTPN, MTREX, MTX1, MYBBP1A, MYBL2, MYO19, MYO1B, MYO1D, MYO1E, MYO6, MYSM1, NAA10, NAA15, NAA16, NAA25, NAA50, NABP2, NACA, NACC1, NAF1, NAMPT, NANS, NAP1L1, NARS1, NASP, NAT10, NBN, NCAPD2, NCAPD3, NCAPG, NCAPG2, NCAPH, NCBP1, NCKAP1, NCLN, NCOR1, NDC1, NDRG1, NDUFA10, NDUFA6, NEDD4L, NEDD8, NEDD8-MDP1, NEK9, NELFA, NELFB, NELFE, NFIA, NFIC, NGLY1, NIFK, NIP7, NIPBL, NIPSNAP1, NIPSNAP2, NISCH, NKRF, NMD3, NMT1, NNT, NOC2L, NOC3L, NOC4L, NOL10, NOL11, NOL6, NOL8, NOL9, NOLC1, NOP14, NOP2, NOP56, NOP58, NOSIP, NPEPPS, NPLOC4, NPM3, NR2F2, NSD3, NSDHL, NSF, NSFL1C, NSRP1, NSUN2, NT5DC2, NTMT1, NUBP2, NUCKS1, NUDC, NUDCD1, NUDCD2, NUDCD3, NUDT19, NUDT2, NUDT21, NUDT4, NUFIP2, NUMA1, NUP107, NUP133, NUP153, NUP155, NUP160, NUP188, NUP205, NUP210, NUP214, NUP50, NUP85, NUP88, NUP93, NUP98, NVL, NXF1, NXN, OAT, OCRL, OGA, OGDH, OGFR, OLA1, OPA1, ORC2, ORC3, ORC4, ORC5, OSBP, OSBPL6, OSBPL8, OSBPL9, OSGEP, OTUB1, OXSR1, P3H1, P4HA1, PA2G4, PABPN1, PAF1, PAICS, PAK2, PAK4, PALB2, PANK4, PAPOLA, PAPSS1, PAPSS2, PARD3, PARG, PARN, PAXBP1, PAXIP1, PBK, PC, PCBP1, PCBP2, PCCA, PCCB, PCDH10, PCID2, PCM1, PCMT1, PCNA, PCNP, PCYT1A, PDAP1, PDCD11, PDCD2L, PDCD4, PDCD5, PDCD6, PDCD6IP, PDE12, PDHA1, PDIA3, PDIA4, PDIA6, PDLIM1, PDLIM5, PDP1, PDS5A, PDS5B, PDXDC1, PDXP, PEG10, PELO, PES1, PFAS, PFKL, PFKM, PFKP, PFN1, PFN2, PGAM1, PGAM5, PGD, PGK1, PGM1, PGM3, PGP, PGRMC2, PHAX, PHB1, PHB2, PHF10, PHF3, PHF5A, PHF6, PHGDH, PHIP, PICALM, PIGS, PIH1D1, PIP4K2C, PITHD1, PITPNB, PITRM1, PKM, PKN1, PKN2, PKP1, PLA2G4C, PLAA, PLCE1, PLCG1, PLOD1, PLOD2, PLOD3, PLPBP, PLRG1, PLS1, PML, PMPCA, PMPCB, PMVK, PNISR, PNKP, PNN, PNO1, PNPT1, POGZ, POLA1, POLD1, POLD2, POLD3, POLDIP2, POLDIP3, POLE, POLR1A, POLR1C, POLR2A, POLR2B, POLR2C, POLR2E, POLR2H, POLR2K, POLR3A, POLRMT, POP1, PPA1, PPAN-P2RY11, PPIA, PPIB, PPIF, PPIG, PPIH, PPIL1, PPIL2, PPIL3, PPIL4, PPIP5K1, PPM1F, PPM1G, PPME1, PPP1CA, PPP1CC, PPP1R10, PPP1R2, PPP1R7, PPP1R8, PPP2R1A, PPP2R2A, PPP2R2B, PPP2R5D, PPP4R1, PPP4R2, PPP4R3A, PPP5C, PPP6C, PPP6R3, PQBP1, PRAF2, PRDX2, PRDX3, PRDX6, PREP, PRIM1, PRKAA1, PRKACA, PRKAG1, PRKAR2B, PRKCA, PRKCD, PRKCI, PRKDC, PRKRA, PRMT1, PRMT6, PRP4K, PRPF19, PRPF3, PRPF38A, PRPF4, PRPF40A, PRPF6, PRPS2, PRRC2A, PRRC2B, PRRC2C, PRUNE1, PSIP1, PSMA1, PSMA2, PSMA4, PSMA7, PSMC1, PSMC2, PSMC3, PSMC4, PSMC5, PSMC6, PSMD1, PSMD10, PSMD11, PSMD12, PSMD13, PSMD14, PSMD2, PSMD3, PSMD4, PSMD6, PSMD7, PSMD8, PSME3, PSMF1, PSPC1, PTBP1, PTBP2, PTBP3, PTCD3, PTGES3, PTGR3, PTMA, PTMS, PTPA, PTPN1, PTPN11, PTPN13, PTRH2, PUF60, PUM1, PUM3, PURA, PUS1, PUS7, PWP2, PYCR2, PYCR3, PYGB, PYGL, QDPR, QRICH1, QRSL1, RAB10, RAB11B, RAB11FIP1, RAB12, RAB13, RAB14, RAB1A, RAB1B, RAB21, RAB22A, RAB2A, RAB34, RAB35, RAB38, RAB3GAP2, RAB5A, RAB5B, RAB5C, RAB6B, RAB7A, RAB8A, RABL6, RACGAP1, RACK1, RAD21, RAD50, RAD51C, RAE1, RAI1, RALGAPB, RALY, RAN, RANBP1, RANBP2, RANBP3, RANBP6, RANGAP1, RARS1, RASA1, RAVER1, RB1, RBBP4, RBBP6, RBBP7, RBBP9, RBFOX2, RBM12, RBM12B, RBM14, RBM14-RBM4, RBM15, RBM17, RBM19, RBM22, RBM25, RBM26, RBM27, RBM28, RBM33, RBM34, RBM39, RBM7, RBMX, RCC1, RCC2, RCL1, RDH11, RECQL, RELA, RER1, REXO4, RFC1, RFC2, RFC3, RFC5, RFK, RFX1, RFX5, RHEB, RHOA, RHOG, RHOT2, RIF1, RNASEH2B, RNASEH2C, RNF113A, RNF2, RNF40, RNH1, RNMT, RNPEP, RNPS1, RO60, ROCK2, RPA1, RPA2, RPA3, RPAP1, RPAP3, RPF2, RPL14, RPL18A, RPL22, RPL24, RPL26, RPL27A, RPL28, RPL29, RPL32, RPL34, RPL35, RPL35A, RPL36A, RPL36AL, RPL37, RPL37A, RPL7L1, RPN1, RPN2, RPRD1B, RPRD2, RPS10, RPS10-NUDT3, RPS12, RPS13, RPS15, RPS17, RPS21, RPS23, RPS24, RPS27, RPS27A, RPS27L, RPS29, RPS6KA1, RPS6KA3, RPS6KB1, RPS6KB2, RPS7, RPSA, RPTOR, RRAS2, RREB1, RRM1, RRM2, RRP12, RRP1B, RRS1, RSF1, RSL1D1, RSRC2, RTCA, RTCB, RTF1, RTN4, RTRAF, RUVBL1, S100A7, S100A8, S100A9, SACM1L, SAE1, SAFB, SAFB2, SALL2, SAMHD1, SAMM50, SAP130, SAP18, SAP30BP, SAR1A, SARM1, SART1, SART3, SATB1, SATB2, SBDS, SBNO1, SBSN, SCAF1, SCAF11, SCAF4, SCAF8, SCAMP3, SCCPDH, SCFD1, SCML2, SCO1, SCO2, SCRIB, SCYL2, SDCBP, SDE2, SDF2, SEC11A, SEC16A, SEC22B, SEC23A, SEC23B, SEC23IP, SEC24A, SEC24C, SEC61A1, SEC63, SEH1L, SELENOO, SEMA3G, SENP3, SEPTIN2, SEPTIN7, SEPTIN9, SERBP1, SERPINA7, SERPINB12, SERPINB6, SERPINH1, SET, SETD1A, SF1, SF3A1, SF3A2, SF3A3, SF3B2, SF3B4, SF3B6, SFSWAP, SFXN1, SGO2, SHMT2, SHPK, SIN3A, SIN3B, SKA3, SKIC2, SKIC3, SLBP, SLC16A1, SLC1A5, SLC25A1, SLC25A10, SLC25A11, SLC25A13, SLC25A3, SLC25A4, SLC27A2, SLC27A3, SLC29A1, SLC30A5, SLC35A1, SLC4A7, SLC7A5, SLK, SLTM, SLU7, SLX9, SMAD4, SMARCA1, SMARCA4, SMARCA5, SMARCAD1, SMARCB1, SMARCC1, SMARCC2, SMARCD2, SMARCE1, SMC1A, SMC2, SMC3, SMC4, SMC5, SMCHD1, SMG9, SMN2, SMNDC1, SMPD4, SND1, SNRNP200, SNRNP40, SNRPA, SNRPA1, SNRPB2, SNRPC, SNRPD2, SNRPE, SNRPF, SNRPG, SNTB2, SNU13, SNW1, SNX2, SNX27, SNX3, SNX4, SNX6, SON, SORL1, SP1, SP3, SPAG9, SPART, SPAST, SPATA7, SPATS2L, SPC24, SPDL1, SPEN, SPOUT1, SQSTM1, SREK1, SRM, SRP14, SRP68, SRP72, SRP9, SRPK1, SRPRA, SRPRB, SRRM1, SRRM2, SRRT, SRSF1, SRSF10, SRSF11, SRSF2, SRSF3, SRSF4, SRSF6, SRSF7, SRSF9, SSB, SSR3, SSR4, SSRP1, ST13, STAG2, STAT1, STAT3, STAT5B, STAU1, STEEP1, STIP1, STK26, STK3, STMN1, STOML2, STRAP, STT3A, STT3B, STUB1, STXBP2, STXBP3, SUB1, SUCLA2, SUCLG1, SUGP1, SUGP2, SUGT1, SULT1A1, SUMO1, SUMO2, SUN1, SUPT16H, SUPT4H1, SUPT5H, SUPT6H, SUPT7L, SURF4, SURF6, SYMPK, SYNE1, TAB1, TAB2, TACO1, TAF15, TAF4, TAF6, TAGLN2, TALDO1, TAMM41, TAP1, TARDBP, TARS1, TASOR, TBC1D15, TBC1D23, TBC1D4, TBCB, TBCD, TBCE, TBL2, TBL3, TCERG1, TCF20, TCF7L2, TCOF1, TCP1, TECR, TEK, TELO2, TES, TET1, TEX264, TFAP2A, TFIP11, TFRC, TGFBI, TGM3, THEM6, THOC2, TIGAR, TIMM23, TIMM23B, TIMM44, TIMM50, TIPRL, TJP1, TJP2, TKT, TLE3, TLN1, TM9SF2, TM9SF3, TM9SF4, TMED10, TMED2, TMED5, TMEM11, TMEM165, TMEM209, TMEM259, TMEM33, TMEM41B, TMEM97, TMPO, TMPRSS11E, TMTC3, TNC, TNIK, TNPO1, TNPO3, TNRC6B, TOE1, TOMM22, TOMM40, TOP1, TOP2A, TOP2B, TOR1A, TOR1AIP2, TOX4, TP53, TP53BP1, TP53BP2, TP53RK, TPP2, TPR, TPX2, TRA2A, TRA2B, TRABD, TRAP1, TRIM25, TRIM33, TRIO, TRIP12, TRIP13, TRIR, TRMT1, TRMT10C, TRMT1L, TRMT5, TSFM, TSHZ3, TSLIG3A, TSLIG3B, TSNAX, TSPYL1, TSR1, TTI1, TTK, TTLL12, TUBG1, TUFM, TWF1, TWF2, TXNDC5, TXNL1, TYMS, U2AF1, U2AF2, U2SURP, UAP1, UBA1, UBA2, UBA3, UBA5, UBAP2L, UBE2D1, UBE2D3, UBE2E2, UBE2I, UBE2M, UBE2N, UBE2O, UBE2S, UBE2Z, UBE3C, UBLCP1, UBR4, UBR5, UBTF, UBXN1, UBXN6, UCHL1, UCHL5, UCK2, UFL1, UGDH, UGGT1, UGP2, UHRF1, UMPS, UNC45A, UPF1, UQCR10, UQCRC1, UQCRC2, UQCRQ, USO1, USP11, USP14, USP24, USP28, USP33, USP39, USP48, USP7, USP9X, UTP14A, UTP15, UTP18, UTP20, UTP3, UTP4, UTP6, VAC14, VAMP7, VARS1, VBP1, VCP, VCPIP1, VDAC1, VDAC2, VDAC3, VIRMA, VMP1, VPS26A, VPS26B, VPS35, VPS36, VPS45, VPS51, VPS52, VRK1, VTA1, VWA8, WAPL, WARS1, WBP11, WDHD1, WDR1, WDR11, WDR12, WDR18, WDR3, WDR36, WDR43, WDR62, WDR70, WDR75, WDR82, WIPI2, WIZ, WNK1, WRNIP1, XAB2, XDH, XIAP, XPO1, XPO5, XPO7, XPOT, XRCC1, XRCC3, XRN2, YARS1, YARS2, YBX1, YES1, YIF1B, YJU2, YKT6, YLPM1, YME1L1, YTHDC1, YTHDC2, YTHDF1, YTHDF2, YTHDF3, YWHAB, YWHAE, YWHAG, YWHAH, YWHAQ, YWHAZ, YY1, ZBED1, ZBTB21, ZBTB24, ZBTB33, ZBTB9, ZC3H11A, ZC3H14, ZC3H18, ZC3H4, ZC3HAV1, ZC3HC1, ZCCHC8, ZEB1, ZEB2, ZFR, ZHX3, ZMYM2, ZMYM4, ZMYND8, ZNF148, ZNF24, ZNF280C, ZNF281, ZNF318, ZNF326, ZNF451, ZNF534, ZNF536, ZNF598, ZNF609, ZNF622, ZNF638, ZNF687, ZNF711, ZRANB2, ZW10, ZZEF1
